Gene lists read by software from the paper's tables and supplementary files (Rummagene). Names were converted to human gene symbols, whatever the organism studied; row order is not kept.

Genes (6): C4A C5 C2 C6 C3 C7
Column: fgene-13-832013.nxml--Stages; fgene-13-832013.nxml--Lines
Caption: of the analysis of eight nutrient indices in Th. ponticum lines are provided in **Table 2**  Comparison of nutrient content for seven Th. ponticum lines at the adult-plant stageC1C2C3C4C5C6C7

Paper: PMC8855210
